Paper: PMC7952185
Gene lists read by software from the paper's tables and supplementary files (Rummagene). Names were converted to human gene symbols, whatever the organism studied; row order is not kept.

Column: 6661667.f1.docx-1-Supplementary_Table_2_Target_information_of_Qingdu_Decoction
Caption: Supplementary Table 1. Bioactive compound information of Qingdu Decoction. Supplementary Table 2. Target information of Qingdu Decoction. Supplementary Table 3. Targets associated with chronic liver injury  Click here for additional data file
Genes (170): ABAT, ABCC1, ABCC8, ACHE, ADCY2, ADH1C, ADIPOQ, ADRA1A, ADRA1B, ADRA1D, ADRA2A, ADRA2C, ADRB1, ADRB2, AKR1B1, AKR1C1, AKT1, APOB, APP, AR, BACE1, BAD, BAX, BCL2, BCL2L1, BIRC5, BMP2, CA2, CALM1, CALM3, CASP3, CASP7, CASP8, CASP9, CAT, CCNA2, CCNB1, CCND1, CD163, CD40LG, CDK1, CDK2, CDK4, CDKN1A, CES1, CHEK1, CHRM1, CHRM2, CHRM3, CHRM4, CHRM5, CHRNA2, CHRNA7, CREB1, CTRB2, CYP19A1, DPP4, DRD1, EGFR, EIF6, EPHB2, ERBB2, ESR1, ESR2, F10, F2, F7, FASN, GABRA1, GABRA2, GABRA3, GABRA5, GOT1, GSK3B, GSR, GSTP1, HMGCR, HMOX1, HNRNPH1, HSP90AB1, HTR2A, ICAM1, IFNG, IL10, IL1B, IL2, IL4, IL6, INSR, JUN, KCNA2, KCNH2, KCNMA1, KDR, LDLR, LTA4H, MAOA, MAOB, MAP2, MAPK1, MAPK14, MAPK3, MAPK8, MCL1, MDM2, MET, MMP1, MMP2, MMP9, MTTP, MYC, NCOA1, NCOA2, NFKBIA, NOS2, NOS3, NR1I2, NR3C1, NR3C2, NUF2, OPRD1, OPRM1, PCNA, PDE3A, PGR, PIK3CG, PIM1, PKIA, PLA2G4A, PLAU, PLB1, PON1, PPARA, PPARD, PPARG, PRKACA, PRKCA, PRKCD, PRKCE, PRSS1, PTGES, PTGS1, PTGS2, PTPN1, PYGM, RAF1, RASGRF2, RB1, RELA, RXRA, SCN5A, SLC2A4, SLC6A2, SLC6A3, SLC6A4, SOAT1, SOAT2, SOD1, SREBF1, TGFB1, TIMP1, TNF, TOP1, TOP2A, TP53, TYR, UGT1A1, VEGFA, XDH, XIAP

Column: 6661667.f1.docx-2-Supplementary_Table_3_Targets_associated_with_chronic_liver_injury
Genes (784): AADAT, ABCB11, ABCB4, ABCC2, ABCC3, ABCC4, ABCG5, ABCG8, ABHD14B, ABHD3, ABI1, ABRACL, ACACA, ACACB, ACAD10, ACADM, ACAP2, ACAT2, ACBD3, ACBD5, ACHE, ACKR3, ACLY, ACOT12, ACOT2, ACOX1, ACVR1B, ADAM15, ADAMTS12, ADAT3, ADGRF1, ADM, ADORA1, ADORA2A, ADPGK, ADRB3, AFP, AGFG2, AGGF1, AGO4, AGPAT3, AGPS, AGTRAP, AIFM1, AIM2, AKT1, ALAS1, ALAS2, ALB, ALDH18A1, ALDH1A1, ALDH2, ALDH3A2, ALG2, AMIGO2, ANG, ANKRD46, ANXA4, APC2, APOA4, AQP11, AQP2, AR, ARAF, ARG1, ARHGEF3, ARPC4, ASB13, ASGR2, ASNS, ATAD2, ATF6, ATF6B, ATG2B, ATP1B1, ATP2A2, ATP6V0E2, AURKA, B3GALNT2, BAIAP2L1, BAX, BBOX1, BCL2, BCL2L11, BCL3, BCL6B, BCL9L, BCO1, BHMT, BICD2, BIRC5, BLCAP, BLOC1S2, BMP2K, BRCA1, BRCC3, BTBD2, C1QA, C1QC, C2CD2, CAB39, CAD, CAMP, CASKIN2, CASP1, CASP2, CASP3, CASP6, CASP8, CASP9, CAT, CBR1, CBS, CCDC149, CCDC34, CCDC50, CCL2, CCND1, CCR2, CD14, CD36, CDC25A, CDC42EP5, CDC42SE2, CDC6, CDH1, CDIP1, CEBPB, CEBPD, CES2, CFLAR, CHAC1, CHST6, CIC, CKB, CLDND1, CLEC6A, CLPTM1L, CLPX, CMTM6, CNIH3, COG3, COL3A1, COX7A2, CPB2, CPLX1, CPNE4, CPPED1, CPT1A, CREB1, CROT, CRP, CRY1, CRYBG1, CSTF2, CTNNB1, CTSL, CUBN, CUL4A, CXCL10, CXCL2, CXCL8, CYB561, CYBA, CYBB, CYP1A2, CYP1B1, CYP26A1, CYP2B6, CYP2C19, CYP2C9, CYP2E1, CYP2R1, CYP2U1, CYP39A1, CYP3A4, CYP3A5, CYP3A7, CYP4F2, CYP7A1, CYP7B1, DCAF8, DCXR, DDC, DDHD1, DDIT3, DDR1, DDX10, DDX20, DDX27, DECR1, DEPP1, DERL1, DERL3, DES, DHCR24, DIO1, DIS3, DMTF1, DNAAF3, DNAJC21, DNAJC3, DNAJC5, DNAJC7, DNAJC8, DNAJC9, DNM1, DPP3, DPP8, DPY19L3, DPYD, DRD1, DTL, DUSP1, DUT, DYRK3, DZIP1, E2F5, ECEL1, ECPAS, EDEM3, EDN2, EED, EFEMP1, EGR1, EGR2, EHHADH, EIF2A, EIF2AK3, EIF2B4, EIF2S1, EIF4EBP1, EIF5, ELF3, ELOVL6, ELP1, EME2, ENTPD3, ENTPD5, EPC1, EPHX1, EPM2AIP1, EPN2, ERN1, ERO1A, ERO1B, F11, FABP1, FABP6, FADD, FADS1, FARP2, FAS, FASLG, FASN, FGA, FGD4, FGF1, FGFR1OP2, FGG, FKBP10, FMO2, FMO5, FOS, FOSL2, FOXA1, FOXO1, FOXP4, FXYD1, FYB1, FZD4, G6PC1, G6PC3, GAB1, GAB2, GABRA4, GADD45A, GADD45G, GALK2, GALNS, GART, GBE1, GBP2, GC, GCK, GCKR, GCLC, GCLM, GDAP2, GDPD5, GFAP, GGT1, GHR, GJA1, GLUD1, GMNN, GNB5, GNG4, GNL3L, GOLM1, GOT1, GPAM, GPAT3, GPR137, GPT, GPX1, GPX2, GPX3, GPX4, GRB10, GRB14, GRIN2D, GSAP, GSR, GSS, GSTA1, GSTA2, GSTM1, GSTM3, GSTP1, GSTT1, GTF2H5, H2AJ, H2AZ1, H3-3B, HAGHL, HAL, HAMP, HAVCR1, HBB, HERC6, HERPUD1, HEXA, HEXIM1, HHIPL1, HINT3, HJV, HMGB1, HMGB2, HMGCR, HMGN1, HMOX1, HNF4A, HNRNPA1, HOXD1, HPN, HSBP1, HSD11B2, HSD17B4, HSD3B2, HSDL2, HSPB1, HSPB6, HSPB7, HTR1D, ICAM1, ID3, IDH1, IDH2, IER3, IER5L, IFI27, IFI35, IFIH1, IFIT1, IFNG, IGF1, IGF1R, IGFBP1, IGFBP2, IGFBP3, IL10, IL12A, IL12B, IL17A, IL18BP, IL1A, IL1B, IL2, IL22, IL23A, IL33, IL6, ILDR2, IMPACT, INHBB, INHBE, INSR, IPO4, IRF7, IRS1, ITIH3, ITPA, ITPK1, ITSN2, JAK1, JUN, KCNN2, KCTD5, KEAP1, KHDRBS3, KIF5B, KLF4, KLHDC2, KPNA1, LACTB, LAMTOR2, LARS2, LBP, LCN2, LHX6, LIAS, LIN7C, LIPC, LMTK1, LOX, LPL, LRRFIP2, LSS, LY6D, LY6E, LYPD6, LYPLAL1, MAFF, MAGOH, MAN2B1, MAN2B2, MAOA, MAOB, MAP1B, MAP4K4, MAP7D1, MAPK1, MAPK13, MAPK3, MAPK8, MAPRE1, MASP1, MAST3, MCCC1, MCM7, ME1, MED21, MED4, MED6, MET, MFN1, MFN2, MFSD1, MICALL1, MKNK2, MLX, MLXIPL, MMP12, MMP16, MMUT, MORF4L2, MPC1, MPO, MRPL47, MRPS18B, MRPS22, MSH3, MSMO1, MT-CO3, MTERF2, MTHFS, MTOR, MTTP, MX1, MXD1, MXRA7, MYC, MYD88, MYEF2, MYH14, N4BP2, NAA16, NAALAD2, NADK2, NCF1, NDUFA8, NDUFA9, NDUFB7, NDUFS1, NELFCD, NEU2, NFE2L2, NFKB1, NFKB2, NFKBIA, NFKBIZ, NIFK, NIN, NIPSNAP1, NLRP3, NOL6, NOS1AP, NOS2, NOS3, NPC1L1, NPTXR, NQO1, NR0B2, NR1I2, NR1I3, NR3C1, NRAP, NRAS, NREP, NRG4, NSFL1C, NT5C2, NTNG1, NUFIP1, NUPR1, OAF, OAS3, OAT, OBP2A, OLFML2B, OSTC, PANX1, PARP1, PBK, PBX2, PCK1, PCK2, PCMTD2, PCNA, PDCD10, PDCD4, PDE12, PDIA6, PDK4, PECR, PEX11A, PEX19, PFDN4, PGD, PGS1, PHF5A, PHKA1, PHLDA1, PHLDA2, PI4K2B, PIGA, PIK3R2, PKLR, PKNOX1, PKNOX2, PLA2G7, PLAA, PLCD4, PLCG1, PLEK, PLEKHG5, PLSCR1, PMS2, PNPLA3, POGLUT3, PON2, POR, PPA2, PPARA, PPARG, PPARGC1A, PPARGC1B, PPM1B, PPP1R15A, PPP1R15B, PPP2R5A, PPP2R5C, PRAG1, PRKAA1, PRKD3, PRPSAP1, PRRG4, PRXL2A, PSRC1, PTGS2, PTPN1, PTPRJ, PTPRU, PTRH1, PTRH2, PWP2, PXMP4, PYCARD, RAB11B, RAB11FIP4, RAB9B, RAD17, RAE1, RAMP2, RARA, RASD1, RASD2, RASL10B, RBBP8, RBL2, RCBTB1, RCN3, RELA, RELN, RET, RETREG2, RFC1, RGCC, RGN, RHOBTB2, RHOQ, RIDA, RIGI, RNASE4, RNF13, RNF141, RNF19B, RNF6, RNMT, ROCK2, RORA, RPS6, RRAS2, RRM2, RSL24D1, RSPRY1, RTCA, RTCB, RTN2, S100A8, S100A9, SAC3D1, SALL1, SARAF, SARDH, SAT2, SCCPDH, SCD, SCRN1, SDAD1, SDCBP2, SDHD, SEC22B, SENP2, SERINC3, SERPINA1, SERPINA12, SERPINE1, SERPINE2, SESN2, SFN, SFPQ, SH3GL3, SIRT1, SLAMF9, SLC10A1, SLC11A1, SLC14A2, SLC17A2, SLC22A1, SLC22A2, SLC25A13, SLC25A22, SLC29A1, SLC2A13, SLC2A2, SLC2A3, SLC30A10, SLC35E3, SLC37A3, SLC3A2, SLC4A4, SLC5A9, SLC6A6, SLC75A1, SLC9D1, SLCO2B1, SLFN5, SMARCA5, SMOX, SNX10, SOCS3, SOD1, SOD2, SORBS3, SORD, SOX13, SPNS2, SQLE, SQSTM1, SREBF1, SRM, SRP68, SRXN1, STAB2, STAC2, STARD5, STAT1, STAT3, STIL, STMN1, STRN, SUCLA2, SUGT1, SULT2A1, SUSD2, TAOK3, TBX21, TCAIM, TCEA3, TEX261, TF, TFB1M, TFF3, TFR2, TGFA, TGFB1, THNSL2, THUMPD1, TIMM17A, TIMM21, TIMP1, TIPE2, TJP1, TK1, TLE5, TLR2, TLR4, TM6SF2, TMCO1, TMED2, TMEM132A, TMEM176A, TMEM184B, TMEM258, TMEM98, TNF, TNFAIP3, TNFRSF10B, TNFRSF1A, TNK2, TNRC18, TOX, TPMT, TPPP, TPST1, TRIB3, TRNT1, TSC22D2, TSC22D3, TSPAN3, TTPAL, TUBA1A, TUBB4B, TUSC3, TXN, TXNDC12, TXNDC16, TXNRD1, TYK2, UBA5, UBALD1, UCP2, UFM1, UGT1A1, ULK2, UNC5A, UNG, UPP2, USF1, USP8, USPL1, VCAM1, VEGFA, VLDLR, VPS41, VWCE, WIPI1, YME1L1, ZBTB12, ZCCHC24, ZNHIT2, ZWINT
